Source: Rummagene, which extracts columns of genes from supplementary tables. Genes are given as human symbols even where the study used another organism, and not in the table's order.

Genes (454): AEBP2, SETD3, LITAF, ZNF621, FAT1, MAP2K3, SMAD7, DNAAF1, SUN2, GZF1, STX16, TLN1, C14orf180, PLEKHG1, DRD2, SIDT2, PARP4, NCSTN, HOXB2, FNBP1, ATP2A3, FAM114A1, DPAGT1, FICD, MSN, LDLRAD3, SLC41A1, ZNF664, DNAAF6, LRBA, INPPL1, FBXL7, USP4, AVP, FOLR1, RPA1, SAMD4A, CEP104, ABLIM3, KCNA5, EPM2A, PRDM16, VEGFA, SPECC1, RFX2, ADAM9, MYO10, PPARD, ADGRV1, GAB2, ZFAND4, TBC1D9B, PODXL, SLC6A9, NOG, DENND5A, C7orf57, ZNF536, GPBP1L1, ZNF516, S1PR3, SYNE1, WDR81, TEKT1, F11R, CGNL1, VWA5B1, CYB561A3, PRR35, AMOT, SAMD4B, SCML1, ZFHX4, NPC1, DNMBP, CRB2, NUMB, SPATA13, CAST, ITGB1, GFPT2, ZNF592, JAM3, KCNH8, NDRG1, TMEM255A, TMEM184B, MPDZ, ERLIN2, IQGAP1, LARS2, CTNNA3, UNC5B, HNRNPUL2, C1orf141, AHCYL1, ENGASE, DYNLT5, GPC4, PALLD, AEBP1, WIPF1, ACTMAP, CFAP161, SYT11, CCDC170, MYO1E, IFFO2, FLNB, MORC4, CD46, SCNN1A, MAML2, SLC39A11, ANKRD40, CST6, ARHGAP19, FLNA, CFAP65, CTNNA1, DTNA, JAKMIP3, HPD, ECE1, FAM120A, MYH9, LRRC10B, PRR5L, VSIG10L, MFRP, SUPT6H, SLC46A1, SYT9, DSE, SLC25A13, NOS1, NOM1, ALAD, DRC7, ABAT, TSHZ1, SALL1, SLC6A6, GORASP1, DRC11, LRIG3, ANO6, CDH20, ADARB2, TRIM59, USP54, GM2A, NDST1, C1orf198, MTMR10, PPFIA1, C1orf226, KCNJ10, ARHGEF37, KISS1R, TAPBP, SLC2A12, FILIP1L, AKNA, LRP1, SLAIN1, PSEN1, HIPK2, ADAMTS1, DNAAF3, FAM111A, NOAZFP, PAN2, LPCAT2, HEG1, FBP2, CRTC3, PACSIN2, LRRC18, ATP4B, FKBP9, PAQR8, COL4A5, SASH1, MTAP, ASAP3, RMDN3, KIF13B, ZFHX3, POFUT2, TPP1, ITPRID2, STON2, SEC14L5, CABLES1, P2RY1, APLP2, TECPR2, TEAD1, PKD2, ARHGEF10, TMTC2, NPFFR1, WDR49, ANKS6, ST6GALNAC3, CFAP107, RPS6KA1, PDGFRB, TJP1, ZFP36L1, DLL4, AASS, SEC14L1, YAP1, FLNC, TSPAN9, GOLIM4, MYH11, MCM3, MYLK, KIF5B, AMER2, TBL1X, JAK1, PAIP2B, PRR29, ABCA8, EBF1, ANGEL1, PLCE1, GUCD1, FKBP15, CFAP52, SLC15A4, VCL, CIMIP2C, PRIMA1, TTR, DLC1, PAX2, CPPED1, PKP4, CIMIP2B, PROX1, MCC, ZHX3, TRAK2, ST18, SLC12A7, BCL2L2, IL5RA, SGK3, CFAP144, GOLGA3, PDPR, SLCO3A1, SEPTIN10, OSBPL2, TMEM123, SGMS1, NFS1, DNAI1, RHOBTB3, CNDP2, LATS2, EGFR, RETSAT, PHLPP1, MAP3K19, TBC1D2B, SLC7A5, STAT5B, GPM6B, EFCAB12, SYNM, CCDC47, TGFBR3, SPART, NEK9, LRIG1, TNXB, MRC2, AKAP12, THBS2, SYNDIG1L, AHNAK, GPR75, DDX42, LDLR, KIAA0319L, MYO1C, SP2, CLN8, ATP11A, SDHA, ZNFX1, DST, ITPRIP, FAM81B, IGSF9B, EPN2, TGM3, KDM4C, CCNE2, CYTH1, CIBAR2, NOTCH2, LINGO4, GALNT7, OGDH, ZBTB20, SH3BP4, ZDHHC9, CNGA4, LRRC8A, PIRT, MYO18A, PIK3C2A, AQP3, PFKM, EYA1, FOXO1, EEPD1, CRYBG3, PEAK1, MIDEAS, JAG1, RGS5, SEMA6A, FAM216B, CFAP73, SPATA18, SAXO4, FHAD1, PLXDC2, HERPUD2, GATAD1, ERBIN, TRIM9, ABCG1, TCP11L2, NDE1, PLEKHH1, DACT2, OXT, GLB1L, MINK1, PALD1, IGSF11, PDK4, TMEM132C, CA3, ANKRD11, ATP9B, TMEM214, PBX2, CATIP, PTPRM, LGI3, GOLGA2, IGF2R, LRRC46, FAM180B, SLC22A5, KLK8, EPB41L2, PURA, TRPS1, ACTN4, ESYT1, KCNN3, DNAH9, LTBP1, VWA3A, ST6GALNAC2, DRC1, ASB1, ANTXR1, PREX1, TRIM62, DNAAF8, PDE8A, AGPAT3, MYORG, REST, WHRN, CFAP45, FOXJ1, STC2, FAM222A, HSPG2, UNC119B, HEATR5A, CAPSL, B4GALT1, BMS1, ADAMTS18, CFAP184, ATXN1L, CP, CHST6, CLIC6, TTC29, RFFL, PATJ, OTOF, XPC, DNAI3, CLIC4, TBC1D20, MAP4, BRCA1, RHOU, C10orf105, NOTCH1, NTN1, FAM53B, RASA3, NEK7, SERPINB9, NCAPD2, RHOQ, LAMP1, CYP4V2, ALDH5A1, VPS52, VSTM4, RSPO4, CDHR5, CNKSR3, SYTL1, DUSP16, B3GALNT2, RNF213, COBL, CLCNKA, HOXB3, RIN2, TANC1, ZFP36L2, MANBA, DOCK1, PTPRE, TTLL11, TCHP, MTURN, ZBED3, ZNF521, KIF13A, LCP1, STAT3, NOTCH3, NBR1
Column: 12031_2015_641_MOESM9_ESM.xls-Sheet1-Unnamed_36

Genes (764): ZER1, C1orf216, ETNK1, CDK20, SLC6A17, KCNJ6, EPB41L3, EIF2AK4, SLC38A1, ELAVL4, KCNA6, MADD, JPH1, LRRTM1, TSPYL5, ADAM11, PNMA8A, CBLN2, ESRRG, HAPLN4, FITM2, GPRASP2, CCNT1, SORCS3, SLC35E1, INPP4A, NKRF, NPLOC4, LETMD1, COL25A1, MEF2D, SLC3A1, SLC1A1, DNAJC11, ATP8A1, CELF2, PAK1, PCYOX1L, MSTO1, LRRC4, CYB561D1, PPME1, DDX24, VPS33A, RAP1GAP2, HSPA12A, DPP6, FBXL17, GLS, TRMT6, CNNM2, C11orf87, FOXP2, MBLAC2, RYR2, AGK, KCNC1, KIAA1549L, TMEM130, PRC1, RABGEF1, GSR, DACH1, CS, KIRREL2, SDAD1, PHLPP2, BTN2A1, PPARGC1A, EPHA4, GOT2, RBFOX2, PPFIA4, FAM20B, CHRM2, PTPRN, RAPGEF2, TDRKH, EPHA10, UNC5A, CNEP1R1, SCAMP5, APPBP2, ATP6V1A, L3MBTL2, CERS6, ATF2, SH3GL2, NRIP3, CDKL5, KCNC3, ELAVL2, CBLL1, PRKCI, CERKL, RGS8, RIMKLA, GDAP1, MAP2K4, BNIP3L, KIF21A, MAGEE1, GPD1L, PANK2, PLD6, POLR2A, SLC8A2, EXTL3, ACAD8, SV2A, FRY, LEMD3, HPCAL4, GALNT11, RNF111, NOL6, AMIGO1, SAXO2, CEP19, GDA, YARS1, KCNH5, FAM131B, GFOD1, CLSTN3, RELCH, AKAP6, GABRA3, DCBLD2, MAMDC2, CNTN4, GPRASP3, NPY2R, GPR176, APMAP, PTK2B, UBQLN4, SLC45A1, PHACTR1, RPTOR, MAPK14, DLGAP1, TBC1D24, HECW1, ENTPD6, TNFRSF21, CNKSR2, DNAJC6, GDI1, PLXNC1, VPS39, WDR82, ZYG11B, IQSEC2, NCDN, SFXN3, MMGT1, GRIA1, KLC2, KIRREL3, DNAJC16, PDPK1, METTL13, RGL1, PTPN5, CDR2, NICN1, TATDN2, CADM3, GREM2, ATE1, CNTN3, FGF14, MFSD6, SERTAD4, CHRM3, AP2B1, ZDHHC22, SPOCK1, ENC1, SLITRK1, LINGO2, CRHR2, SCN8A, CERK, FEM1B, DCP2, DNM1, MYCBP2, PAQR9, SERAC1, TBC1D9, UNC13A, DCBLD1, NLGN1, DLG3, PMS2, MBTPS2, PAQR3, CLSTN1, HECTD4, PRPS2, GRM1, SEC23A, CRHR1, SLC12A5, DPP10, MLIP, SERTM1, AGAP2, OR1F1, CHM, HS3ST2, GNAQ, UBE2E2, AMPH, PSMD5, NEFL, JAZF1, TSPYL1, FGF12, CCSAP, TMEM65, GFRA1, GUCY1B1, TM9SF4, SRPK2, ERC2, RAB9B, MASTL, LAMB1, TCERG1L, ZDHHC3, AHNAK2, PITPNM3, DLG2, UBE3C, UBP1, EFR3B, IFT122, ECT2, FGF9, LMBR1, CLDN12, ANK1, NCALD, FHIP2A, RUNDC1, SNAP91, EPB41L1, MAPT, FSTL5, FBXL2, TANGO6, NYAP2, RFPL1, FAM168A, KLHL15, SHROOM2, SEZ6L, GRIN1, KIF3C, ACTR1A, CAMKK1, KCND2, RAB15, YTHDF3, EARS2, RYBP, THRB, FAM8A1, ARFGAP2, CLINT1, TMEM181, DSTYK, RET, NUAK1, IP6K1, SLC4A10, RAB6B, NRXN1, GABRG3, GABRA1, ABI2, PTPRN2, C5orf15, HLCS, LRFN5, SLC25A22, PGM2L1, PJA2, HTT, CAMK2D, FAABTP, CPNE8, PRDM2, FEN1, NDRG3, SEC61A2, GRB10, BRI3BP, ZCCHC2, UXS1, HIVEP2, TASP1, XK, PUM1, ZFYVE9, DDHD2, BTRC, MET, RGMB, COQ8A, RASA1, FAM110C, PRPS1, PPP1R13B, ATP2B3, KLHL12, PI15, FBXO10, KITLG, HDAC9, CCDC6, TTL, SPAG5, SORBS2, PNMA2, SLC17A6, YWHAG, URGCP, ARL5B, EGLN1, BSN, CD83, ZNF385D, RAP2A, PRKCE, GSDME, SCN2A, DDHD1, CD99L2, DIRAS2, SLC25A44, MAGI3, FBXO33, GRAMD1B, KLF12, ARHGEF3, ADARB1, PRKAG2, GSK3B, MICU1, GFRA2, PCDH17, CHAC1, TMEM268, ZBTB41, NOMO2, HERC3, CACNB4, RTN1, ELAPOR1, HK1, CELF4, CD200, CLSTN2, KIAA0513, EEIG2, RAB12, PLCH1, GTF2A1, OPRL1, NAP1L5, NMNAT2, SLC9B2, TRIM23, BLCAP, PIANP, ASB8, RIMS3, SPIN1, PTCHD1, SNRK, GRM5, ACVR1B, SLC16A10, CPEB2, AMPD2, PLBD2, PCNX2, HMG20A, HS6ST3, KCNA3, ARCN1, LPIN2, FAM234B, SGIP1, MEF2A, KLHDC10, HCN1, PRICKLE1, BRPF3, SYT13, TBC1D22B, TC2N, CDO1, DYNC1I1, SOWAHB, RBM47, ZNF544, SLC9A6, CFAP263, PIP5K1C, GTF2H1, SLC23A2, COPA, UBE3B, CDH12, GPD2, PAK3, NAA30, TENT4B, ZDHHC7, ADAM19, RAB40C, LRP11, FRMPD4, DOK6, LARP4B, FBXW7, VAT1L, OSTM1, PGAP4, CLCN6, C2orf15, ITPR1, ELMOD1, SEMA5B, PDP1, USP14, PHAF1, RBFOX1, CCDC85A, RSPO2, DAGLA, CNTNAP2, ATP8A2, CMTR1, DNAAF10, ELMO1, WNT5A, JPH3, KCND3, ATP2B2, RIC8B, ARHGAP20, SCN3B, NECAP1, ZNF25, GNB5, CADPS, ATP6AP1, AVL9, MTMR7, MAP3K13, VPS18, MAL2, CNTN1, RNF4, EIF4G3, C2CD2L, AACS, XPO7, MOAP1, AP2A2, ADAM23, SLC17A8, NUS1, GRIA3, NCOA7, SFXN1, PPP2R2D, ATP6V1B2, LGI2, OXCT1, HMGXB3, APBA2, ATP9A, CDCA5, NXPH2, TERF2IP, OSBPL10, STXBP1, ASAP1, DYRK1A, KCNK9, TTC19, ENO2, GLT1D1, PPP2R5D, C9orf72, STS, PIK3R1, AP3B2, CAMTA1, UBQLN1, NDST3, NELL1, ENTPD4, SLC39A9, SLC9A7, TLN2, SHOC2, SLC25A12, TRPC4AP, GRIN3A, FOCAD, SGSM1, PTPRT, RNF38, UBFD1, SYT7, NOLC1, KCNQ5, CLTC, PI4KA, COL26A1, NTNG1, FBXO31, PEG10, JOSD1, CAMKK2, ATG16L1, TTPAL, MCF2, SYT1, FAM91A1, CSRNP2, FBXO21, POM121C, WDR37, BMERB1, RGS7BP, FAM174B, ANKRD34A, AIRIM, ARMC8, MACIR, BCAT1, NAPG, INPP5J, CAMK2B, DPY19L1, SYN1, SERINC1, LARGE1, ATCAY, TAFA2, FAM217B, STAM, AREL1, ATG9A, RANBP9, GALNT17, HACD2, MCTP1, TUBGCP4, CLGN, DLG4, TBC1D8, TOX4, LMTK2, GOLPH3, POLR3A, B4GALT5, PCDHA9, GPR137C, SCFD2, ZDHHC14, ARHGEF7, RBM27, LNPK, SPRY3, UGCG, IPCEF1, SYNJ1, SV2B, TMEM151B, PTPN3, CYB561, PCDH10, DCLK1, BAG4, CDK14, ADD2, PDE1A, MYH10, PDCD6IP, SIPA1L2, PRKACA, SLC25A27, PTPRR, UST, CMAS, PGBD5, SLC4A3, PCSK2, SEMA4F, DCAF10, PRDM4, WDR7, DZIP3, PTBP3, MAP2, SYN2, SLC30A4, ETV1, CERT1, TSPAN5, SYNGR1, AJAP1, ZNF207, DKK2, RASGRP1, GABRG2, NPTXR, GABRB3, ADNP2, KIAA1191, FAM135B, SLC20A1, G3BP2, PCDHAC2, FOXJ3, NOS1AP, PDK1, CELSR2, DOCK3, SYT16, CNST, TRAPPC10, HTR5A, SLC39A10, ULK1, CREB1, CHGB, DOCK4, NPTN, RC3H2, PREPL, C12orf43, TMEM63C, RNF150, SLC16A14, MFSD11, NAPB, RALYL, ZNF385B, AAGAB, KCNJ12, UBQLN2, AFTPH, BTBD9, HOOK1, RPUSD4, SLC4A8, PIP4K2C, FBXO41, DAGLB, PCYOX1, DNAJC27, KCNJ3, TMEM179, MAGI1, CACNA2D1, DIRAS1, CFAP91, SACK1D, CDS1, PAK5, CNTNAP5, JPH4, FLRT3, USP11, NLGN4X, KCNK3, NALF1, GORASP2, PPM1E, CORO2B, GABRB2, KCNS1, TOGARAM1, PAFAH1B1, LNX2, GAS7, BAIAP2, DET1, CEP68, SYNGR3, SLC45A4, RETREG2, CTC1, AP3M2, KCTD2, MTMR12, SATB1, SRGAP3, MAPK9, PCDHA5, C1QL1, NUDCD3, VCPKMT, LIN7A, SCAI, PPP3CA, POM121, CHN2, NIPSNAP3B, OLFM3, ATP1A1, AP1G1, RIMBP2, CAMK1D, TAB3, E2F3, CNNM1, CRY2, PLEKHM3, PITHD1, COA8, DCTN5, TRIM37, MAPRE2, STXBP5, FAM169A, EPM2AIP1, TTBK2, GABBR2, STX1B, MTMR9, UBE2Z, ERV3-1, CACNG2, CAB39, PIK3CB, KLHL18, EFNA5, DNAJC5, NSF, MTOR, OTUD1, CYP26B1, STIM2, KLHL28, LRRC8B, LRRTM4, ATP6V0A1, CHRNB2, VDAC1, GPR63, TMEM127, RAB39B
Column: 12031_2015_641_MOESM9_ESM.xls-Sheet1-Module19

Genes (775): NCR3LG1, KLHL12, SEZ6L, DDHD1, EEIG2, KCNS1, RALYL, EPHA10, HPCAL4, CAMTA1, NPTN, ATP8A2, PIK3CB, CSRNP2, NUS1, ATP2B3, FAM131B, KIAA1549L, POM121, PIP5K1C, APMAP, COQ8A, WDR37, TMEM268, GABBR2, ERV3-1, PCDHA5, FAM217B, TMEM151B, THRB, PAQR9, OLFM3, CERS6, FLRT3, GABRG2, SYT7, MCF2, FAM174B, FRMPD4, PCNX2, PNMA8A, TSPAN5, FRY, SERTAD4, DCAF10, RGL1, NOS1AP, CCDC85A, SLC45A4, TDRKH, POLR3A, FEN1, RNF150, LETMD1, PRKAG2, KCNK9, KLHDC10, MFSD6, PCYOX1, SACK1D, C5orf15, XK, GALNT11, C3orf80, PHACTR1, TRPC4AP, GTF2A1, AREL1, ECT2, CRHR1, EPM2AIP1, GOT2, HK1, GRIN1, VPS39, KIRREL3, CHGB, ZNF385B, SYN1, TTC19, CD99L2, KCNK3, GABRA3, APBA2, ENC1, PHYHIP, NOL6, URGCP, CFAP263, GRB10, ZNF207, MYH10, TSPYL5, ARFGAP2, AMPD2, NAA30, SFXN1, CREB1, LRRTM4, TC2N, NMNAT2, PLCH1, SLC30A4, NELL1, LRRTM1, CNNM2, KCNA6, ELMOD1, PHLPP2, PNMA2, GDI1, MICU1, JOSD1, SLC17A6, MET, MEF2D, VWC2L, NLGN4X, DDHD2, MTOR, ATG9A, DLGAP1, WDR82, ACVR1B, RASA1, RIMBP2, WNT5A, NICN1, PLPPR4, PLD6, TSPYL4, KIF3C, EPB41L3, RUNDC1, PCDHA9, SCAMP5, EARS2, RNF111, CHRM2, KCND3, TMEM181, ASB8, FHIP2A, RIMKLA, PLBD2, DNAJC6, DOK6, IQSEC2, MADD, ESRRG, KLHL18, FBXO21, PPM1E, CLTC, LPIN2, DCBLD2, PRKCI, SNRK, FAM168A, CPEB2, LEMD3, GABRB3, AJAP1, FGF14, PITPNM3, MFSD11, BTRC, PRPS1, TTPAL, FGF12, SYT16, DNAAF10, PMS2, DIRAS2, GOLPH3, BTBD9, PAK5, SYNJ1, ADAM23, AACS, GNAQ, CDCA5, DCTN5, SNAP91, HTR5A, CRHR2, ZER1, PPP3CA, PCDHAC2, SEC23A, ATP9A, NAPG, SLC16A10, CNKSR2, PAK3, ZYG11B, FBXL17, ATP6V1B2, DET1, FGF9, PGBD5, RIMS3, KCNC1, PPFIA4, RANBP9, CNTN4, GRIN3A, UBE3C, ADAM19, UBQLN2, AP2B1, ADARB1, TATDN2, COPA, MTMR7, CORO2B, SAXO2, CDO1, LNPK, RBFOX2, RNF4, ARHGEF7, TAFA2, DYRK1A, SCN3B, BLCAP, DPY19L1, LMTK2, PDK1, DIRAS1, SLC25A44, TRIM37, NPTXR, DPP6, CERT1, NXPH2, OSBPL10, PCSK2, GSK3B, FOCAD, GRM5, FAM135B, SHOC2, TMEM130, STAM, KLC1, VAT1L, HCN1, MBTPS2, PAFAH1B1, KCTD2, PLEKHM3, PRDM2, RABGEF1, DNAJC11, RGS7BP, PRKCE, MAP3K13, GABRB2, GALNT17, DNAJC16, CBLN2, CAMK2D, RBM27, CLSTN2, DKK2, EPHA4, RAB12, NPY2R, AMPH, GAS7, NYAP2, ATP2B2, HIVEP2, TLN2, TASP1, SLC12A5, ATP6V0A1, CYB561D1, RIC8B, SLC6A17, AP1G1, UNC13A, RETREG2, LRP11, UBQLN1, YWHAG, BSN, CELSR2, SLC4A10, SLC9B2, MAMDC2, NSF, SLC8A2, RET, ZFYVE9, RAB6B, TBC1D24, GPR137C, NAPB, PTPRN2, MAGI3, RAP2A, CELF4, CLINT1, C1orf216, CYP26B1, SLC45A1, VCPKMT, VPS33A, SLC25A22, FBXO41, PPP2R2D, HMGXB3, DSTYK, CBLL1, STIM2, TBC1D9, SLC38A1, MOAP1, KCNJ12, MSTO1, CD200, CHM, TOX4, PTCHD1, TRMT6, ZNF544, TUBB4A, CCNT1, CAB39, DAGLB, RAB9B, KLF12, RTN1, PIANP, NTNG1, HS3ST2, HS6ST3, CEP19, RAP1GAP2, DCBLD1, CDH12, C2CD2L, NCOA7, BMERB1, GPRASP2, ELAPOR1, BRI3BP, LNX2, DCLK1, MAPK14, AVL9, CNTN1, SELENOI, SPOCK1, CS, FBXL2, FAM110C, EGLN1, SCN8A, METTL13, GPD2, GFRA1, SYNGR3, NCALD, RSPO2, SLITRK1, XPO7, IP6K1, FOXP2, LARGE1, ZDHHC22, FBXO33, MASTL, TMEM127, CNTN3, CAMK1D, SPPL3, ENO2, ATP6V1A, BAG4, GRIA3, PLXNC1, TCERG1L, CADM3, C12orf43, KIAA0513, ATF2, FSTL5, MTMR9, SCFD2, IPCEF1, PIK3R1, KCNQ5, CDK14, FAM234B, PRDM4, PRPS2, JPH1, TRAPPC10, UXS1, RELCH, CNEP1R1, CCDC6, CDS1, MLIP, SYT13, GSDME, FAABTP, RGS8, CDK20, GRIA1, CYB561, SGIP1, PAK1, HOOK1, SYBU, TAB3, KCNC3, PPARGC1A, BAIAP2, SHROOM2, NLGN1, PDP1, SH3GL2, ARCN1, ANK1, CERK, ARHGEF3, SOWAHB, RAPGEF2, FAM169A, GDA, NDRG3, RAB15, DYNC1I1, AGAP2, HACD2, SCAI, BCAT1, CHRM3, ADNP2, TUBGCP4, PIP4K2C, KLHL28, G3BP2, E2F3, ZDHHC7, B4GALT5, TMEM63C, HTT, GORASP2, SPIN1, KCNA3, C11orf87, NRXN1, CLDN12, CNTNAP5, TRIM23, PPME1, LMBR1, FBXO10, CACNB4, UBQLN4, ACTR1A, CAMKK1, DNAJC27, RASGRP1, TENT4B, LARP4B, CDR2, TSPYL1, ADAM11, GLT1D1, RYBP, NKRF, GARS1, UST, CLSTN1, BTN2A1, CELF2, PTPN3, TMEM65, NCDN, STS, ASAP1, FBXW7, EFNA5, AGK, NPLOC4, GTF2H1, GDAP1, SLC39A9, RYR2, ACAD8, KLHL15, OPRL1, OXCT1, ENTPD4, ZNF385D, LINGO2, CAMKK2, DOCK3, HECTD4, USP14, NUDCD3, PRKACA, PJA2, KCNJ3, ENTPD6, DNAJC5, ZCCHC2, SV2B, KCND2, VDAC1, SLC9A6, GREM2, STXBP1, CACNG2, GPR63, LAMB1, SCN2A, AMIGO1, AKAP6, OSTM1, AP3B2, PRC1, PPP1R13B, AIRIM, TBC1D22B, KCNH5, ULK1, STXBP5, SEMA5B, SLC25A12, PDCD6IP, TTBK2, ADD2, CAMK2B, STX1B, ATP8A1, RGMB, GABRG3, HECW1, AAGAB, FAM91A1, SLC1A1, ZNF25, TBC1D8, ATCAY, UBP1, ERC2, SYNGR1, RC3H2, MACIR, ETV1, GPR176, HDAC9, PDE1A, CFAP91, GPRASP3, RAB39B, PCDH10, CD83, PEG10, PTPRR, FBXO31, HLCS, SLC4A8, DNM1, GNB5, GFRA2, CPNE8, CLGN, CACNA2D1, PUM1, MCTP1, MAP2K4, GABRA1, NDST3, APPBP2, CERKL, PITHD1, MEF2A, NIPSNAP3B, INPP4A, SLC39A10, ELMO1, MAPT, RPUSD4, UBE3B, HMG20A, PI15, SGSM1, SEMA4F, BRPF3, ETNK1, MAPK9, AP3M2, DOCK4, NOLC1, CNST, DLG2, SLC25A27, GRM1, EPB41L1, PGM2L1, TTL, GUCY1B1, FEM1B, GSR, RNF38, PSMD5, OR1F1, GLS, CEP68, IFT122, CDKL5, SLC23A2, KCNJ6, SEC61A2, GFOD1, SERAC1, AFTPH, TENM3, SLC20A1, UBFD1, C9orf72, L3MBTL2, PTPRT, YARS1, ARMC8, EIF4G3, NAP1L5, CLSTN3, GPD1L, ABI2, MAL2, UBE2Z, ARL5B, FOXJ3, UNC5A, KIF21A, SLC35E1, FAM8A1, SHISA9, API5, JAZF1, PTPN5, SFXN3, SLC17A8, EIF2AK4, PHAF1, RFPL1, DLG3, ITPR1, PGAP4, MAPRE2, DLG4, ATP6AP1, PCDH17, ATP1A1, OTUD1, SLC4A3, USP11, CNNM1, BNIP3L, POLR2A, ZBTB41, MAGEE1, SRPK2, SLC9A7, PRSS54, HERC3, RAB40C, SEPTIN5, MARCHF6, PRICKLE1, SIPA1L2, MBLAC2, ARHGAP20, MAGI1, KIRREL2, EFR3B, JPH3, DCP2, SV2A, NECAP1, YTHDF3, CHRNB2, SORCS3, MYCBP2, MTMR12, PPP2R5D, KLC2, FAM20B, DZIP3, CMAS, SYN2, RBFOX1, CHAC1, LGI2, FITM2, JPH4, TERF2IP, SERTM1, AP2A2, SLC3A1, ZDHHC14, NUAK1, CNTNAP2, ATG16L1, COL26A1, SORBS2, DPP10, ELAVL2, UGCG, LRFN5, KIAA1191, SLC16A14, INPP5J, MAP2, PI4KA, CLCN6, SPAG5, LRRC8B, PTBP3, WDR7, PTK2B, TM9SF4, COL25A1, GRAMD1B, ZDHHC3, DDX24, LRRC4, NALF1, PANK2, VPS18, ELAVL4, SRGAP3, C1QL3, ATE1, SYT1, NRIP3, PDPK1, EXTL3, KITLG, PAQR3, AHNAK2, CCSAP, TOGARAM1, SDAD1, C17orf107, RPTOR, OPCML, TNFRSF21, CTC1, PTPRN, LIN7A, SATB1, PREPL, SPRY3, PCYOX1L, MMGT1, TANGO6, UBE2E2, RBM47, CRY2, CMTR1, DAGLA, HAPLN4, SERINC1, HSPA12A, CADPS
Column: 12031_2015_641_MOESM9_ESM.xls-Sheet1-Unnamed_38

Genes (498): FAM162B, ARHGAP10, NQO2, PIGH, MRPL38, NPRL2, RPN1, ACAD9, RNF126, GSS, PSMG3, ZNF593, CGREF1, LRRC56, SRPRB, UQCRC1, UBALD1, NDUFAF7, XBP1, EMC3, METTL27, APOO, TMEM61, APEH, KCTD4, MKKS, PYDC1, VPS4A, PPT2, GSTO2, RPL41, COX7B, GSTT1, ATP23, MATK, WDR45, AP2S1, DMAC2, PXMP4, CDIPT, PPIA, C1QTNF2, IDH3G, CRYBB1, SERGEF, ADRA2C, NPAS1, ATP5F1A, MRPS25, SHISA5, PHKG2, PRELID1, UBAC2, POLL, ACOT4, ST6GALNAC6, MRPL37, NR2F6, NPDC1, ADAP1, MTFR1L, TUBA4A, FSD1, ATP6V0D1, CABCOCO1, ALKBH3, TMEM14B, NIT1, MRPL48, C1orf53, SPNS2, SLC33A2, OXA1L, KCNN2, SCAMP3, BABAM1, MRPS2, RNASEK, PSMD4, SLC2A11, NUDT14, MPI, PRRT1, HCFC1R1, MRPS18B, FKBP8, TFB1M, NDUFV1, AFMID, ALDOA, PNKD, PCSK1N, FBXW5, DIPK1B, LIN7B, RIPK2, H2BC12, EHBP1L1, SLC25A26, GSTM5, TFG, KLHDC3, CCNQ, TMEM221, PTGR1, MRPL4, FIBP, OVCA2, FKBPL, PTGES2, CNIH1, MPG, POLR3K, ATOH7, MANBAL, TPI1, CTXN2, SYNGR4, BSCL2, IER5L, SMUG1, DYNLRB1, MIF, GEMIN7, HIGD1A, RASSF7, EGFL7, PUSL1, SDHB, AQP11, MESP1, ERFE, PMPCA, PRDX3, TRAPPC1, WDR13, ORMDL1, PDXP, NPM2, YRDC, CIAO3, DGCR6L, HDC, CFD, ANXA7, IFT46, ATP5F1B, ZFAND2A, CA11, KLHDC9, NUDT18, DYNLL1, AKR1B1, JAGN1, CAPZB, KHDC1, OAZ1, NTNG2, PEX19, NRN1, RHBDL1, GALT, TPST2, BID, FASTKD4, DEFA5, CISD1, TRUB2, GNAS, MLF2, PLXDC1, CLTB, LRP3, PSMF1, ATP6V0B, PSMG4, CKMT1B, NAT14, COA1, PRKCZ, GARIN5A, SLC25A10, AMDHD2, DESI1, TMEM9, ZNRD2, SNU13, UROS, DEF8, ENSA, TAMM41, SLC25A11, TSPAN33, IQCJ, ERF, MOCS2, LTAP1, RITA1, CDKN2A, SULT1A1, BET1L, PSMD7, CISD2, GMPR2, SLC5A2, TUBG1, FBXO44, FOXRED1, TAGLN3, MECR, SLC9B1, CORO1A, GAPDH, MRPL12, PTPA, ATOX1, IAH1, COX6C, LAMTOR2, UBC, ZNF385C, SYNE4, MCRS1, RASL10A, PKIG, ANKRD16, HAGH, SLC61A1, BBLN, GPAA1, UROD, GATB, GYG1, GOSR2, FDX2, ID2, DNASE1L1, CCDC51, SH3GLB2, NOMO1, NUTF2, CITED1, IL18BP, ACY1, SNAPC2, MCRIP2, ENTREP3, NUDT16L1, ANGPTL6, RWDD2B, RAD51C, GNG3, DNAJC30, KCTD17, SPATA2L, ROGDI, RAB5IF, SNX17, ME3, KIF12, CDK5, NSFL1C, C15orf40, HSD11B1L, ATP6V0C, P4HTM, ANKRD39, PGP, SLC66A2, C1QTNF4, INCA1, HM13, STUB1, THYN1, GSTA1, TPGS1, YDJC, PHYH, FMNL1, ATG101, GABARAPL2, NOP16, ERG28, KIZ, TAFA3, GP1BB, TRIM17, KDELR1, MGST3, POLR2C, TATDN3, RUNDC3A, CENPP, TRAP1, KRT17, NAAA, UQCRC2, TMEM53, NBL1, RNF208, TMEM101, PSMD8, PSMB2, PRKAG1, ATP5F1D, PIN1, MRPL57, ABHD14A, INPP5K, RTN4IP1, MAP1LC3A, RAB4B, ATP5MC2, PCP4, PEF1, METTL1, PSEN2, TMEM18, POP4, NECAB3, ARHGDIG, TAF6, EIF2B2, SKIC8, SNX11, DHDH, CAMK2N2, PPM1J, SLCO4A1, TSFM, TMEM230, SSBP4, SLC25A38, RIN1, COX8A, SPACA9, BBS4, ALG1, TSEN15, SDHD, ACOT2, GPX3, DDA1, CSTPP1, ERAL1, YIPF2, DRG2, ZNF444, PYCR3, FNDC4, ST3GAL3, BRSK1, POLR2E, MPV17L2, SLC68A1, NDUFAB1, CCNY, COMMD9, CHCHD2, CREB3, LKAAEAR1, ASPDH, DOLK, MRPL10, HOPX, PHB1, TTC9B, TIMM50, MRPS12, C11orf68, OTUB1, ARPP19, PRSS3, RPUSD3, PDZD11, MAGIX, ERI3, FAM174A, NEU1, GSTT4, FBXO17, SHFL, TRMT61A, EOLA1, MAB21L2, GET3, TMED3, ZNHIT2, UBL7, ACOT1, HYAL3, QPCTL, ZNHIT3, NDUFA10, SULT2B1, SLC41A3, FXYD7, ATP5MC3, RPUSD1, MRPL34, FAAH, SLC35B1, VIPR2, ZNF580, CAMK1, ALKBH6, PSMC4, B4GALT7, FAHD2B, PTGR3, CLDN4, ARPC1A, IGFBP6, UBXN8, HSPBP1, ZDHHC16, EIF1AD, SCYL1, TRAPPC5, SH3BP1, MTFP1, GRIK1, SERP2, DHRS7B, MBLAC1, COX6B1, BCKDK, TUSC2, ACOT8, PCGF1, PREB, SLC25A19, PMM1, MRPL28, ARPC1B, PPP1CA, FBXL15, LY6E, NNMT, ATP5MC1, BTBD2, COPRS, NTMT1, CALML3, EMC6, B3GAT3, SLC39A3, DUSP28, PRDX2, EMC4, TCF25, COX5A, ABHD8, MRTO4, NDUFA9, MRPL17, VIT, NPPA, SNRPN, COPS7A, GGCX, SDHAF1, PSMB6, COXFA4, THOP1, UBAP1, IMP3, UBE2D4, AIG1, FAM174C, DEAF1, SPRYD4, HINT1, CEMP1, KCNK12, COX14, MT1H, GSG1, CARMIL2, RABGGTA, QTGAL, TLE5, STOML2, CYC1, ATP6V1F, ADPGK, ASL, PDCD6, YIPF1, NIF3L1, UBB, NDUFA8, TUBB4B, NANS, SCHIP1, IDH3B, C14orf119, FBXL8
Column: 12031_2015_641_MOESM9_ESM.xls-Sheet1-Module20

Genes (501): ERFE, SLC25A19, PSMB2, GNG3, SPATA2L, STUB1, LRRC56, RASSF7, PSEN2, ID2, SLC25A11, MAIP1, IER5L, FNDC4, OAZ1, PRKAG1, FMNL1, NPDC1, ADAP1, C11orf68, TRUB2, DEFA5, SDHB, XBP1, PTPA, TUSC2, POLR2C, MAP1LC3A, GPX3, BET1L, NUDT14, EIF2B2, ATP5MC2, OTUB1, IL18BP, MIF, PPT2, TLE5, POP4, NEU1, EMC6, ATP23, NUTF2, ATG101, ENSA, DEF8, HDC, SHISA5, TMED3, ATP5F1D, PHB1, TPST2, MRPL10, MGST3, EIF1AD, GNAS, FAM162B, PUSL1, RUNDC3A, TFB1M, HOPX, NTMT1, TFG, SLCO4A1, ATP6V0B, PKIG, NDUFA8, TMEM18, MARCHF11, APOO, SMUG1, NPAS1, SARS2, TPI1, PREB, UBXN8, DHRS7B, ZDHHC16, ACAD9, RWDD2B, KIF12, DUSP28, PCSK1N, TMEM221, CISD2, ZNRD2, MPG, POLL, PSMG4, NIT1, MTFP1, SKIC8, ACOT1, SHFL, DRG2, IDH3G, RTN4IP1, PHYH, AQP11, KCTD17, HINT1, C1QTNF4, ASPDH, TSPAN33, MATK, PGP, KCTD4, DOLK, AIG1, TAF6, MRPS2, C15orf40, PRSS3, YDJC, SLC39A3, COX5A, SDHD, PYCR3, TUBB4B, CITED1, IGFBP6, PTGR1, CDIPT, ALKBH6, RIN1, GRIK1, PCGF1, NRN1, CSTPP1, ACOT4, UBALD1, TRAP1, SCYL1, SULT1A1, PCP4, ALG1, UROS, AMDHD2, AKR1B1, WDR45, ATP5F1B, CCDC51, HM13, NUDT16L1, ABHD14A-ACY1, MLF2, TAFA3, POLR2E, B3GAT3, MESP1, YIPF2, CABCOCO1, THOP1, ATP5F1A, SLC66A2, SRPRB, SNU13, ATP6V0C, CDK5, PEX19, NOMO1, PTGES2, GABARAPL2, COPS7A, BID, CLTB, BABAM1, RNASEK, BTBD2, PSMB6, CTXN2, CA11, COX8A, AFMID, NDUFAF7, DESI1, SPRYD4, CARMIL2, ORMDL1, EMC4, DEAF1, TMEM9, CAMK1, NAA80, PMM1, ERG28, SLC25A26, SH3BP1, LKAAEAR1, SLC61A1, QPCTL, ERAL1, TUBG1, DGCR6L, ST3GAL3, MARS1, SERGEF, GALT, ARHGEF33, ATP6V0D1, BRSK1, UQCRC2, SLC2A11, BSCL2, DYNLL1, KRT17, MOCS2, VIT, MRPS18B, SNRPN, MRPL28, SPACA9, DHDH, TMEM53, UBC, PIGH, GYG1, MRTO4, IMP3, EOLA2, CKMT1B, PSMC4, PXMP4, DYNLRB1, C1QTNF2, ZNF593, ARPP19, MRPS12, RPN1, EHBP1L1, EGFL7, LY6E, CALML3, GSTM5, CNIH1, YIPF1, ARPC1A, PRDX2, PNKD, GARIN5A, PIN1, SLC39A4, APEH, GATB, NECAB3, JAGN1, LYRM9, RHBDL1, VIPR2, CCNY, KIZ, TMEM230, H2BC12, SYNGR4, FAAH, GEMIN7, COX7B, GP1BB, METTL27, ABHD8, METTL1, SCAMP3, PRKCZ, RPUSD3, C14orf119, SLC35B1, PYDC1, SLC33A2, SNX11, FBXW5, ZNF385C, VPS4A, CLDN4, PHKG2, FXYD7, RABGGTA, NANS, RNF126, NIF3L1, SLC68A1, IQCJ, COX14, C1orf53, MRPL34, UBAC2, CAPZB, PPP1CA, COMMD9, P4HTM, ATOH7, MRPS25, TATDN3, SSBP4, TAGLN3, KLHDC9, GSTO2, ERI3, NR2F6, TSFM, ARHGAP10, UQCRC1, LRP3, UBL7, PEF1, GSG1, ROGDI, FKBP8, FBXL8, UBE2D4, MBLAC1, LIN7B, UROD, NDUFA9, OXA1L, WDR13, GOSR2, GGCX, AHRR, FAM174A, ATP6V1F, PTGR3, FBXL15, SDHAF1, ME3, TAMM41, TRAPPC5, NDUFAB1, SLC5A2, ANXA7, SLC9B1, SCHIP1, KCNK12, PSMD4, HAGH, INPP5K, NPM2, RAB4B, RITA1, BBS4, PRDX3, SNX17, MRPL37, TMEM14B, DDA1, RAB5IF, FIBP, GET3, IAH1, THYN1, FAM174C, FOXRED1, AP2S1, MRPL4, LAMTOR2, FAHD2B, CISD1, PDZD11, PPM1J, TIMM50, HSPBP1, PDXP, CFD, MCRIP2, ANKRD39, GPAA1, PPP1R3E, MT1H, NNMT, COX6B1, TUBA4A, SPNS2, KHDC1, ALKBH3, CGREF1, KLHDC3, SLC25A10, CRYBB1, NAAA, NTNG2, MRPL38, SERP2, FNDC10, COXFA4, CDKN2A, SLC41A3, SULT2B1, ANKRD16, GSTA1, FASTKD4, RASL10A, CAMK2N2, COX6C, COA1, DNAJC30, PMPCA, ARHGDIG, ZNF444, B4GALT7, PSMF1, MRPL48, ACY1, FSD1, TTC9B, ASL, ERF, HCFC1R1, GAPDH, TPGS1, TRIM17, COPRS, NAT14, IDH3B, RIPK2, GSS, ZNF580, INCA1, CORO1A, BBLN, CIAO3, PSMG3, UQCRFS1, NDUFA10, PPIA, RPL41, ADPGK, ZFAND2A, HSD11B1L, IFT46, TMEM101, ACOT2, UBB, MEIS3, SNAPC2, KDELR1, ATOX1, RPUSD1, NPRL2, CENPP, TRAPPC1, MECR, DMAC2, QTGAL, NSFL1C, MTFR1L, HYAL3, TSEN15, C8orf90, ST6GALNAC6, ARPC1B, NOP16, TRMT61A, MANBAL, GMPR2, NDUFV1, TMEM61, DNASE1L1, ALDOA, CHCHD2, BCKDK, MAB21L2, PSMD8, MRPL57, PSMD7, ATP5MC1, MRPL17, HIGD1A, ENTREP3, LTAP1, POLR3K, NQO2, KCNN2, STOML2, ADRA2C, YRDC, ADM5, ATP5MC3, DIPK1B, PLXDC1, CREB3, MCRS1, SLC25A38, ANGPTL6, SYNE4, PRELID1, ZNHIT2, ACOT8, FKBPL, MPI, MKKS, NPPA, SHISA8, SH3GLB2, FBXO44, PRRT1, UBAP1, CEMP1, CYC1, EMC3, RAD51C, RNF208, TCF25
Column: 12031_2015_641_MOESM9_ESM.xls-Sheet1-Unnamed_40

Genes (266): TMEM234, PNKP, CRELD2, IDI2, RRP7A, SRSF5, UPF3A, AAAS, RGL2, LRP2BP, CCDC88B, ASPRV1, S100P, OSBPL7, NEIL1, MTMR14, NMRAL1, SLC35A4, SCNN1D, TRMT1, TRAPPC12, NPIPB15, RARG, FGF17, FAM50A, CDK9, LIME1, DFFA, KIAA0930, TLE2, LCAT, CDPF1, MYO18A, COL9A3, RHOT2, GRIN3B, CLK1, BRAT1, DMAP1, ABCD4, NOXA1, KRTCAP3, MZF1, TMEM138, PTPRCAP, CRYGS, STAG3, PTPN18, DUS1L, RFNG, LY6G5B, PRICKLE4, CPT1B, CRACR2B, GADD45G, MAN2C1, KLHDC4, FAM24B, MELTF, DUS3L, ARGLU1, SFI1, TSNAXIP1, DDX56, LMNTD2, ARHGAP4, FADS3, CENATAC, PCED1A, SREBF1, ZSCAN1, HAUS7, SLC13A3, BIN3, SLC8B1, VILL, KCNJ14, KYAT1, NEURL2, MYO15B, SKIC2, COL9A2, PLK5, CLK4, CPLANE2, AS3MT, TARBP1, GEMIN8, ANKMY1, NADSYN1, WRAP73, ZNF692, SEC31B, MORN1, RSRP1, NRG2, MUTYH, CATSPERZ, OSGEP, DRC4, C16orf86, TMEM150A, GSDMB, APBA3, TRMT2A, ADCK5, TTC7A, RAB24, MRI1, E2F4, LY6G5C, PLAUR, PDIA2, CHKB, BRICD5, WDR73, PRELID3A, HSF4, DELE1, CDK10, TUBGCP6, GPATCH3, TMCO6, DNASE1L2, PILRA, CLK3, PPWD1, ZNF83, NRBP2, ZFYVE19, FHOD1, CTTN, RBCK1, CDK5RAP1, MRPS5, RING1, CRIP3, IL11RA, NPEPL1, GATD1, CERCAM, AMT, CES4A, TSEN54, RNF215, GPR62, CAPS, ENO3, THBS3, FAM131C, PDE6B, TTC36, TFAP2E, AMH, LIPE, CD27, KIAA1755, SLC5A6, PCBP4, KIF25, DUS2, ASIC3, PIGG, CC2D1B, LEAP2, SH2B1, YJU2B, CALML4, TJAP1, FKBP11, ACADVL, PHYKPL, NSUN5, DDB2, TRMU, PGPEP1, SSH3, AQP7, MRNIP, CENPT, AP1G2, TNFRSF25, SMARCD2, ARFRP1, SPACA6, SPHK1, ECHDC2, GUSB, MAPK12, SPAG8, CIMAP1B, NPFF, ARTN, KLC4, PRMT7, PGAM2, RECQL5, TTLL3, GNRH1, KAT5, NOXO1, RGS11, RNPC3, RRP8, LSMEM2, PHF1, SAPCD1, ELMOD3, STX4, POLR1G, POMT2, C21orf58, NAT9, CCDC78, CCDC24, MUC6, RECQL4, RCN3, RDH5, METTL17, MTERF4, CCHCR1, CD247, SCRN2, SLC25A41, INHA, DXO, CCDC74A, PNISR, METTL22, PIGO, PPOX, XRCC3, TMEM186, PLEKHG3, SHC1, TUBE1, MICALL2, CCDC183, TNS2, ABCB6, PILRB, ROBO3, CFAP119, SPSB1, IDUA, GNB3, PABPN1, ZNF76, SLC45A3, ZBTB48, ATF4, CPSF4, TMEM80, HGFAC, ARHGEF1, SIRT7, GCHFR, HCRT, CCDC74B, TYMP, KAT8, ERMARD, FHIP2B, C19orf47, RHBDD3
Column: 12031_2015_641_MOESM9_ESM.xls-Sheet1-Module21

Genes (270): BRICD5, NMRAL1, RARG, SAP25, TMEM186, MICALL2, PTPRCAP, ENO3, CAPS, GADD45G, PCED1A, KRTCAP3, ARFRP1, TAFAZZIN, LIME1, SHC1, CDPF1, MAPK12, MZF1, CES4A, MAN2C1, METTL22, KLHDC4, ELMOD3, CLK3, PPOX, AQP7, SLC13A3, ADCK5, NOXO1, ZNF692, SFI1, DUS1L, GNRH1, PHYKPL, FHOD1, PNISR, YJU2B, SH2B1, TARBP1, NEURL2, FHIP2B, PGAM2, ROBO3, PILRA, ASPRV1, SIRT7, CCDC74B, NAT9, CCDC88B, GATD1, TJAP1, ASIC3, RDH5, FAM131C, TTC7A, POMT2, AAAS, OSGEP, OSBPL7, HSF4, TTC36, CTTN, RAB24, CPT1B, XRCC3, SPAG8, CLK4, CHKB, AP1G2, CATSPERZ, RSRP1, RHOT2, DUS3L, NRG2, LSMEM2, TRMT1, TRMU, SPACA6, KYAT1, CD27, RBCK1, ZNF83, RGS11, SMARCD2, CALML4, CCDC24, SEPTIN1, CCDC183, DELE1, TNS2, DNASE1L2, RRP8, CRELD2, NPIPA1, BRAT1, PRMT7, TMEM138, HCRT, COL9A3, NADSYN1, LEAP2, DMAP1, ZNF76, HGFAC, SAPCD1, PIGG, SPHK1, E2F4, TNFRSF25, LY6G5B, C21orf58, MTMR14, DXO, LIPE, PPWD1, CPSF4, KAT5, ZBTB48, MRNIP, GCHFR, ZSCAN1, METTL17, TSEN54, AMH, KLC4, MTERF4, DFFA, ARTN, FADS3, WRAP73, GSDMB, MRPS5, C19orf47, TTLL3, POLR1G, NOXA1, FKBP11, ABCB6, APBA3, ARHGEF1, SCNN1D, PDIA2, CCDC78, CDK10, CRACR2B, KCNJ14, TMEM150A, AMT, TSNAXIP1, PRELID3A, RFNG, LRP2BP, WDR73, TLE2, PILRB, PLAUR, MUTYH, PCBP4, RGL2, SRSF5, SLC5A6, DDX56, SPSB1, PDE6B, TUBGCP6, PTPN18, TRMT2A, TMEM80, CLK1, KIF25, SKIC2, ZGLP1, S100P, GEMIN8, ZFYVE19, SLC25A41, SELENOO, PNKP, TRAPPC12, IDUA, SLC8B1, GPATCH3, SREBF1, RHBDD3, PHF1, CCDC74A, KIAA0930, GRIN3B, ATF4, RNPC3, VILL, DUS2, ACADVL, CDK5RAP1, RECQL4, PABPN1, ABCD4, MOK, HAUS7, DRC4, UPF3A, SLC35A4, NSUN5, ANKMY1, GNB3, COL9A2, LMNTD2, CD247, LY6G5C, CENPT, DDB2, RECQL5, CFAP119, CCHCR1, RING1, NRBP2, C16orf86, FAM50A, CENATAC, RRP7A, IL11RA, AS3MT, STX4, MORN1, LUC7L3, PLK5, KIAA1755, SEC31B, MUC6, SSH3, NPIPB15, NPFF, KAT8, CPLANE2, THBS3, RNF215, TFAP2E, ERMARD, CDK9, CERCAM, MRI1, MELTF, LCAT, FAM24B, PLEKHG3, ARGLU1, CIMAP1B, TYMP, PIGO, CRIP3, INHA, IDI2, PGPEP1, CC2D1B, SCRN2, GUSB, TMCO6, SLC45A3, RCN3, TUBE1, ARHGAP4, GPR62, ECHDC2, FGF17, NEIL1, TMEM234, CRYGS, STAG3, BIN3
Column: 12031_2015_641_MOESM9_ESM.xls-Sheet1-Unnamed_42

Paper: PMC4644211 (part 8 of 11)
